Source: Rummagene, which extracts columns of genes from supplementary tables. Genes are given as human symbols even where the study used another organism, and not in the table's order.

Genes (50): ACSL6 ACTL6B ASCL1 BARX1 C17orf100 CACNA1A CDK5R2 CELF3 CHRNB2 CPLX2 DCX DLK1 DLL3 DPYSL5 ELAVL3 ELAVL4 FOXG1 INA INSM1 KIF18B KIF1A LHX2 MAST1 NEUROD1 NRSN1 ONECUT2 PAGR1 PCSK1 PI4K2B PIK3R2 PIK3R3 POU4F1 PSMA1 SCG3 SEZ6 SOX11 SPATA13 ST18 ST8SIA3 TAGLN3 TARDBP TENT4A TIMM10B TLCD3B TMBIM4 UNC13A XKR7 ZIC2 ZIC5 ZNF286A
Column: pnas.1915770117.sd03.xlsx-Dataset_S3-List_of_genes_used_to_calculate_the_small_cell_carcinoma_gene_signature_score

Genes (274): ABCA1 ABCC3 ABHD2 ADAM10 ADAM11 ADAM17 ADAM22 ADAM8 ADAM9 ADGRB2 ADGRB3 ADGRF1 ADGRG1 ADGRL1 ADGRL3 AMIGO2 ANKH ANO2 ANO6 ANO7 ANTXR1 ANTXR2 APLP1 APLP2 APP AQP3 ATP11B ATP1A3 ATP9B AXL BMPR2 BSG CA12 CABP7 CACNA1A CACNA2D2 CACNG4 CADM1 CADM3 CADM4 CATSPERG CD151 CD163 CD164 CD247 CD300LF CD44 CD63 CD68 CD74 CD83 CD9 CD99 CDH1 CDH10 CDH2 CDH26 CDH3 CDHR5 CELSR1 CELSR3 CHRNA3 CHRNB2 CKAP4 CLCA2 CLDN1 CLDN7 CLSTN2 CNR1 COL17A1 CRIM1 CXCL16 DAG1 DCBLD1 DCC DRD2 DSCAML1 DSG2 DUOXA1 EFNB1 EGFR ELAPOR1 ENTPD8 EPHA1 EPHA2 ERBB2 ERBB3 F2RL3 F3 FAM171A1 FAP FAS FAT1 FAT2 FAT3 FGFR3 FNDC5 FXYD3 FXYD5 FZD6 GABRE GJA1 GJB2 GJB6 GLG1 GP1BA GP1BB GPNMB GPR137 GPR161 GPR173 GPRC5A GPRC5B GRIK3 GRIK5 GRIN2A HAS3 ICAM1 ICAM4 ICOSLG IFITM3 IFNGR1 IFNGR2 IGSF9 IGSF9B IL12RB1 IL17RB IL1R1 IL20RA IL6ST INSRR ITGA2 ITGA3 ITGA5 ITGA6 ITGAV ITGB1 ITGB4 ITGB5 ITGB6 ITPR2 ITPRIPL2 JAG1 JAM3 KCNB2 KCNH8 KCNJ15 KDR L1CAM LAT LMBRD1 LPAR1 LRP1 LRP10 LRP11 LRP8 LRRN1 LRRN2 LTBR MAMDC4 MERTK MMP14 MMP16 MMP24 MPZL2 MRC1 MS4A8 MUC1 MYOF NCAM1 NDFIP1 NDFIP2 NFASC NKAIN1 NOTCH2 NPTXR NRCAM NRXN1 NRXN2 NTRK1 OR2T35 OSMR OSTC PAQR6 PCDH1 PDGFRA PIGR PLA2R1 PLSCR1 PLXNB2 PROM1 PROM2 PRRT2 PTCH2 PTGFRN PTPRF PTPRK PTPRM PTPRN2 PTPRT PTPRU PTTG1IP RNF215 RNFT2 ROBO1 SCN1B SCN3A SCN3B SCN8A SCNN1A SDC1 SDC4 SEMA4B SEMA6B SEMA6C SERINC3 SERINC5 SEZ6 SEZ6L SHISA5 SHISA9 SIRPB2 SLC11A2 SLC1A4 SLC1A5 SLC20A2 SLC2A1 SLC2A6 SLC38A2 SLC44A2 SLC4A8 SLC5A4 SLC5A9 SLC6A6 SLC9A1 SLCO5A1 SLMAP SMAGP SORL1 SPCS1 SPN ST14 SUSD6 SV2A SYT8 TACSTD2 TGFBR2 TGOLN2 TM4SF1 TM9SF4 TMC4 TMEM123 TMEM132E TMEM154 TNFRSF1A TNFRSF21 TNFSF10 TNFSF18 TNFSF8 TPBG TRPC1 TRPM5 TTYH2 TYROBP UPK1A UPK1B VANGL2 VMP1 VSIG2 VSIG4 XK YIF1B ZDHHC3 ZDHHC5
Column: pnas.1915770117.sd06.xlsx-Dataset_S6-List_of_phenotype_associated_CSPs

Genes (1564): ABCC8 ABI1 ABL1 ACKR4 ACTL6B ACVR1 ACVR2B ADAM10 ADAM11 ADAM9 ADAP2 ADCY1 ADCY6 ADGRB1 ADGRB2 ADGRD2 ADGRE3 ADGRE5 ADGRF1 ADGRF3 ADGRF4 ADGRG5 ADGRG6 ADGRL1 ADIPOR1 ADIPOR2 ADM ADORA2B ADORA3 ADRA2B AGAP1 AGAP2 AGFG1 AHR AIDA AIMP1 AJUBA ALK ALX3 AMER1 AMFR AMHR2 ANGPTL4 ANXA1 ANXA3 ANXA4 ANXA5 AP3S1 APBB1 APBB1IP APC2 APLP2 APOL3 APP ARAP2 ARF4 ARF6 ARFGAP3 ARFGEF1 ARHGAP18 ARHGAP33 ARHGAP35 ARHGAP39 ARHGDIG ARHGEF11 ARHGEF19 ARHGEF2 ARHGEF33 ARHGEF5 ARHGEF7 ARID1A ARID3B ARL1 ARL11 ARL14 ARL2BP ARL4A ARL4D ARL8B ARNT2 ARX ASAP2 ASB1 ASB10 ASB11 ASB12 ASB16 ASCC1 ASCC3 ASCL1 ASCL4 ASIC1 ASIC2 ASIC3 ASXL1 ATF6 ATG10 ATG5 ATOH7 ATP2A1 ATP6AP2 ATP8B1 AVP B2M BABAM2 BACH1 BARHL1 BARHL2 BARX2 BCAR3 BCL10 BCL11A BCL2 BCL2L13 BCL3 BCL7A BCL9 BCOR BCORL1 BDKRB1 BHLHE40 BHLHE41 BID BIRC2 BIRC3 BLM BLNK BLOC1S2 BLZF1 BMAL2 BNC1 BRD4 BRD8 BRSK1 BTF3 BTG1 BZW1 C1D C2CD3 CABIN1 CACNA1A CACNB3 CALCA CALM2 CALML5 CALY CAMK2B CAMK4 CAMKK2 CAMLG CAND2 CAP1 CARTPT CASKIN1 CASP1 CASP10 CASP2 CASP3 CASP7 CASP8 CAT CAV1 CAV2 CAVIN4 CBFA2T2 CBLL2 CBX2 CBX5 CBX6 CCDC47 CCDC88C CCKBR CCL18 CCL26 CCND1 CCNH CCNK CCRL2 CD14 CD164 CD2AP CD300C CD33 CD44 CD47 CD58 CD59 CDA CDC42 CDC42SE1 CDC42SE2 CDC50A CDCA7L CDH1 CDK5R1 CDK6 CDK7 CDKN1C CDKN2C CDON CDS1 CDYL CEACAM1 CEACAM6 CECR2 CELSR3 CERK CERS4 CFLAR CHAF1A CHD3 CHD5 CHD7 CHD8 CHIC2 CHKA CHMP5 CHP1 CHRM1 CHRM4 CHRM5 CHRNA3 CHRNB2 CHRNG CHURC1 CIC CIRSR CIT CITED1 CLCN6 CLEC5A CLIC1 CLTC CLTCL1 CNBP CNGA3 CNIH1 CNIH2 CNTFR CNTNAP2 COPS2 CRABP1 CRABP2 CRADD CREB3L2 CREB3L4 CREBBP CREG1 CRHR1 CRHR2 CRK CRTC1 CSDE1 CSF1 CSF1R CSNK1A1 CSNK1E CTBP2 CTCFL CTNNA1 CTNNB1 CTNND1 CTNND2 CTSH CXCL16 CXCL3 CXCR2 CXCR5 CXXC1 CXXC4 CYP24A1 CYP26C1 DACH2 DAP DAPP1 DBX1 DCAF6 DCDC2B DCX DDI2 DDIT4 DEF8 DEPDC5 DEPDC7 DERL3 DFFB DGKA DGKB DGKD DGKE DGKG DGKK DHCR24 DIDO1 DIRAS1 DIRAS2 DKK1 DKKL1 DLG4 DLL1 DLL3 DLX1 DLX2 DLX4 DLX6 DMRT1 DMRT3 DMRTB1 DMRTC1B DNAJB6 DNMT1 DNMT3A DNMT3B DOT1L DPF1 DPF2 DPYSL5 DRD2 DRD3 DRGX DTX3 DUSP10 DUSP22 DUSP4 DUSP6 DUSP8 DUSP9 DVL2 DVL3 DYRK1B DZIP3 E2F1 E2F2 EBF4 ECD ECEL1 ECM1 EDA EDARADD EFNB3 EGFR EGR4 EHF EHMT1 EID2B EIF2A EIF2AK3 EIF2AK4 EIF4EBP2 ELAVL2 ELF1 ELF4 ELL2 ELOA2 ELP3 EN2 EPAS1 EPGN EPHA1 EPHA10 EPHA2 EPHA6 EPHA7 EPHA8 EPOR EPS15 EPS8 ERAS ERCC3 EREG ERF ERO1A ERRFI1 ESR2 ESRRB ESX1 ETS2 ETV6 EVI2A EXT1 EXT2 EZH2 F2RL1 F3 FADS1 FANCA FANCC FAS FAT1 FBXO8 FCGR2B FERD3L FEV FEZ2 FEZF2 FFAR1 FGD1 FGD4 FGF12 FGF19 FGF8 FGFBP1 FHL2 FIZ1 FKBP1A FLCN FLNB FLRT1 FMN2 FNTA FOSL1 FOSL2 FOXB2 FOXD3 FOXD4 FOXD4L1 FOXD4L6 FOXE3 FOXG1 FOXJ1 FOXM1 FOXN4 FOXQ1 FRS3 FZD3 FZD9 GABBR1 GABBR2 GABRA3 GABRG2 GABRG3 GABRP GABRQ GALR1 GALR3 GAP43 GARNL3 GATAD2B GBX1 GCGR GCM2 GDI2 GFRA3 GHRHR GIT1 GJA1 GKAP1 GLRA2 GLRX2 GNA11 GNA15 GNAI1 GNAI3 GNAO1 GNAT1 GNAZ GNB3 GNG10 GNG12 GNG13 GNG3 GNG4 GNG5 GNGT1 GOLT1B GON4L GP1BB GPBP1L1 GPR119 GPR12 GPR139 GPR142 GPR148 GPR156 GPR158 GPR162 GPR173 GPR179 GPR18 GPR19 GPR27 GPR31 GPR39 GPR45 GPR50 GPR52 GPR6 GPR61 GPR62 GPR63 GPR78 GPR82 GPR83 GPR87 GPRC5A GPSM1 GRHL1 GRHL3 GRIA2 GRIK2 GRIK3 GRIK4 GRIK5 GRIN2A GRIN2C GRK1 GRM2 GRM4 GRM6 GRPR GSC GSX1 GTF2E2 GTSE1 H4C14 HBEGF HBZ HCAR2 HCAR3 HCFC1 HDAC4 HDAC5 HDAC6 HELT HERPUD1 HES1 HES2 HES6 HES7 HESX1 HEY1 HIC2 HIF1A HIF1AN HIRA HLA-DOA HLA-DRB3 HMX1 HMX2 HMX3 HOMER2 HOPX HOXA2 HOXA7 HOXA9 HOXB13 HOXB9 HOXC10 HOXC11 HOXC12 HOXC4 HOXC5 HOXC6 HOXC8 HOXC9 HOXD13 HOXD3 HOXD4 HRH1 HRH3 HSFX2 HSPA5 HTATIP2 HTR6 HTT HUNK ICAM1 ID1 IDE IDH1 IFI16 IFI27 IFITM1 IFNAR1 IFNAR2 IFNB1 IFNGR1 IFNGR2 IFT172 IFT27 IFT57 IGBP1 IGFBP2 IGFBP3 IGSF1 IKZF2 IKZF4 IL10RB IL11RA IL13RA1 IL15 IL15RA IL17RD IL1A IL1B IL1RAP IL20RB IL2RB IL36R IL4R ILF3 ING1 ING2 ING5 INPP1 INPP4B INPP5B INS INSIG1 INSIG2 INSM1 INSR INSRR IQGAP1 IQGAP3 IQSEC3 IRAK2 IRF1 IRF2 IRF6 IRX6 ISL1 ISL2 ITGA2 ITGA2B ITGA3 ITGA6 ITGAV ITGB1 ITGB4 ITGB6 ITGB8 JADE1 JAK1 JARID2 JDP2 KAT7 KCNH1 KCNH2 KCNH3 KCNH5 KCNH6 KCNH7 KCNH8 KCNIP2 KCNIP3 KDM2B KDM4D KDSR KEL KHDRBS3 KIF26A KLF1 KLF10 KLF14 KLF3 KLF4 KLF5 KLF6 KLRB1 KLRC3 KLRC4-KLRK1 KMT5C KRABD2 KRT17 KSR2 L1CAM LALBA LANCL2 LBX1 LCP1 LDB1 LEO1 LGR4 LHX2 LHX3 LHX4 LHX8 LIF LILRB2 LIMD1 LIN28B LINGO1 LITAF LMO1 LMX1B LPAR3 LPAR5 LPAR6 LPXN LRRFIP1 LRRFIP2 LRRN2 LTK LY96 LYN M6PR MACC1 MADD MAFA MAFF MAFG MAGI1 MAML1 MAMSTR MAP2K1 MAP3K10 MAP3K12 MAP3K15 MAP3K4 MAP3K5 MAP3K8 MAP4K2 MAPK14 MAPK15 MAPK4 MAPK6 MAPK8IP1 MAPK8IP2 MARCO MARK1 MAST1 MATK MAVS MAX MBD2 MBD3L3 MC4R MCF2L MCM7 MCM8 MCTP2 MDC1 MECOM MECP2 MED12 MED12L MED22 MED26 MED31 MED9 MESD MESP1 MET MGLL MGST2 MGST3 MIXL1 MLLT1 MLLT6 MLNR MLX MLXIPL MNX1 MOAP1 MORC2 MORC4 MPP2 MPP3 MPZL1 MS4A15 MS4A4A MS4A6A MSH3 MSN MST1R MSX2 MTA1 MTA3 MTDH MTERF2 MTNR1B MTOR MTSS1 MTSS2 MUC1 MX1 MXD1 MYB MYBL1 MYCBP MYCN MYD88 MYLK2 MYO1E MYRF MYT1 MYT1L MYZAP NAMPT NANOG NAT14 NCAM1 NCK1 NCK2 NCKIPSD NCOA4 NCOA5 NCOA6 NCOA7 NCSTN NDEL1 NDFIP1 NDFIP2 NDRG1 NEK6 NET1 NEUROD1 NEUROD2 NEUROD4 NEUROD6 NEUROG2 NFE2L2 NFKB1 NFKBIA NFKBIZ NFRKB NHLH1 NISCH NKD1 NKX2-2 NKX2-3 NKX2-4 NKX2-5 NKX3-1 NLRP3 NMBR NMI NOD2 NODAL NOTCH2NLA NPAS2 NPAS3 NPFFR2 NPHP4 NPHS1 NR4A2 NRBF2 NRF1 NRIP1 NRXN1 NSD1 NSD2 NSG2 NT5C2 NTSR2 NUMA1 NUP214 OBSCN OLIG1 OLIG2 ONECUT2 OPN1LW OPN3 OPRD1 OPRK1 OPRL1 OPTN OR10A5 OR10AD1 OR10G2 OR10G4 OR10S1 OR11H6 OR14C36 OR14I1 OR1C1 OR1J1 OR1J2 OR1J4 OR1S2 OR2A1 OR2AE1 OR2B6 OR2C1 OR2H2 OR2J3 OR2K2 OR2L13 OR2L2 OR2L8 OR2T27 OR2T35 OR2T6 OR2W1 OR3A2 OR4A15 OR4C12 OR4N2 OR4N5 OR4X2 OR51A4 OR51A7 OR51B4 OR51B5 OR52N1 OR52R1 OR56A3 OR5D18 OR5M9 OR6B3 OR6C6 OR6C70 OR6K6 OR6M1 OR6Q1 OR6Y1 OR7D2 OR8A1 OSMR OSTF1 OTP OTX1 OTX2 OXER1 P2RX2 P2RY13 P2RY2 PAK1 PARD3 PARP14 PASD1 PASK PATZ1 PAX2 PAX3 PAX4 PAX6 PBX2 PBX4 PCGF2 PCLO PCSK1N PDCD1LG2 PDE6B PDE7A PDGFC PDIA3 PDLIM1 PDYN PEG10 PGBD1 PGRMC2 PHF12 PHF19 PHF2 PHF21A PHOX2A PHOX2B PI4KA PICALM PIDD1 PIK3CB PIK3R3 PIM1 PIP4K2B PITPNC1 PKD1 PKDREJ PKN1 PKN3 PKNOX1 PKP1 PLAGL2 PLAT PLCB4 PLCD3 PLCD4 PLCG1 PLCXD1 PLD1 PLEK2 PLEKHB1 PLEKHG2 PLEKHG4 PLEKHG4B PLK2 PLP2 PLRG1 PMS2 PNRC1 POGZ POLD1 POLE POU2F1 POU3F2 POU3F3 POU4F1 POU6F1 PPARD PPARG PPIC PPP1R10 PPP1R13L PPP1R1A PPP2CB PPP2R5A PPP4R1 PRAME PRDM13 PRDM15 PRDX1 PRKACG PRKCG PRLHR PSD PSD2 PSEN1 PTAFR PTCH1 PTCH2 PTF1A PTGES PTH2R PTHLH PTPN22 PTPRA PTPRE PTPRH PTPRK PTPRR PTPRS PTPRT PXN QRFPR RAB10 RAB11A RAB13 RAB1A RAB20 RAB21 RAB22A RAB26 RAB27A RAB27B RAB2A RAB32 RAB33A RAB36 RAB38 RAB39B RAB3A RAB3C RAB40A RAB40AL RAB6A RAB6B RAB7A RAB9A RAB9B RABL2A RAC1 RAD54L2 RADIL RALA RALB RALGDS RALGPS1 RAP1A RAP1B RAP1GAP2 RAP2B RAP2C RASA4 RASGEF1C RASL10B RASL11B RASSF5 RAX RAX2 RB1 RBM14 RBM38 RCAN1 RCOR1 RCOR2 RERE RET RFX3 RFX5 RFX6 RGS10 RGS11 RGS20 RGS7 RGS9 RGS9BP RHBDL2 RHBDL3 RHEBL1 RHO RHOA RHOC RHOD RHOF RHOH RHOV RHOXF1 RHOXF2B RIC8B RIIAD1 RIN2 RIPK2 RIT1 RIT2 RND2 RND3 RNF14 RNF141 RNF6 RPS27L RRAGC RRAS2 RREB1 RSU1 RTKN2 RUNDC3A S100A10 S100A11 S100A6 SALL2 SALL4 SAP130 SARM1 SCMH1 SCML2 SCRT1 SCRT2 SDCBP SDCBP2 SDHD SEC14L2 SEC31A SECTM1 SEL1L SELENOS SEPTIN5 SERP2 SERPINB9 SERTAD2 SETD1A SETD1B SETD3 SETD7 SETDB1 SF1 SFN SFSWAP SGK1 SGSM1 SH2D3A SH3GL2 SHC1 SHC2 SIAH2 SIM2 SIN3B SIPA1L3 SIRT4 SIT1 SIX3 SIX6 SKAP2 SKOR1 SLA SLC22A17 SLC7A3 SLK SMAD3 SMARCC2 SMARCD1 SMO SNAPC1 SNAPC4 SNAPC5 SNX6 SOCS7 SOD2 SOHLH1 SORCS3 SOX12 SOX2 SOX3 SOX4 SOX7 SOX8 SP1 SP100 SP110 SP2 SP4 SP5 SP8 SPAG5 SPEN SPHK2 SPRED1 SPSB4 SQSTM1 SRCAP SRGAP2 SRI SSBP3 SSTR2 SSTR5 SSX1 SSX2 SSX2B SSX4 SSX5 STAT1 STAT3 STK17A STK17B STK24 STK36 STK38 STK39 STMN1 STMN3 STMN4 SYK SYNGAP1 TAAR2 TAB1 TACR3 TACSTD2 TADA2A TADA2B TAF13 TAF1D TAF8 TAL2 TANK TAOK2 TAOK3 TAS2R39 TAX1BP3 TBC1D13 TBC1D14 TBC1D16 TBC1D2 TBC1D20 TBC1D23 TBC1D24 TBC1D26 TBC1D3C TBC1D8B TBL1XR1 TBR1 TBX10 TBX19 TBXT TCEA2 TCEAL6 TCF15 TCF19 TCF20 TCF3 TCF7L2 TCFL5 TEC TERT TET1 TFAP2C TGFA TGIF1 TGIF2 THRA TICAM1 TICAM2 TIGD1 TIGD2 TIGD3 TIGD7 TIMELESS TIPARP TLE1 TLE2 TLE3 TLE6 TLL2 TLR1 TLR2 TLR3 TLR7 TLR8 TLX2 TLX3 TMED7-TICAM2 TMEM9B TMF1 TNFRSF10A TNFRSF10B TNFRSF10C TNFRSF1A TNFRSF1B TNFRSF21 TNFSF10 TNFSF13 TNFSF13B TNFSF14 TNFSF9 TOB1 TP53TG5 TP63 TP73 TPD52L1 TPRX1 TPTE TRAF3IP2 TRAIP TRAT1 TRIB1 TRIM16 TRIM22 TRIM29 TRIM38 TRIM5 TRIP4 TRPV1 TRRAP TSC1 TSC2 TSC22D2 TSPAN6 TSPYL2 TSSK4 TULP3 TUT7 TXNRD1 UBA3 UBC UBE2B UBE2D1 UBE2D3 UHRF1 ULK1 ULK2 UNC13A USP20 USP21 USP22 VAPA VAX1 VAX2 VDR VEGFA VGLL1 VN1R5 VSX1 VSX2 WASL WDR90 WIZ WNK2 WNT5A WWP1 XBP1 YAP1 YBX2 YBX3 YEATS2 YPEL5 YWHAH ZAP70 ZBTB12 ZBTB24 ZBTB38 ZBTB39 ZBTB40 ZBTB49 ZBTB5 ZC3H10 ZC3H12A ZC3H12B ZC3H4 ZC3H7B ZC3HAV1 ZC4H2 ZCCHC12 ZCCHC3 ZCCHC9 ZDHHC11 ZDHHC22 ZDHHC3 ZDHHC5 ZDHHC6 ZDHHC7 ZDHHC9 ZFAND1 ZFAND2A ZFAND5 ZFAND6 ZFHX2 ZFP14 ZFP28 ZFP3 ZFP30 ZFP36 ZFP36L1 ZFP36L2 ZFP41 ZFP82 ZFP90 ZFR2 ZFYVE21 ZHX2 ZIC2 ZIC3 ZIC5 ZIM2 ZKSCAN2 ZKSCAN3 ZKSCAN5 ZKSCAN7 ZMAT4 ZMYM3 ZMYND8 ZNF10 ZNF124 ZNF132 ZNF133 ZNF14 ZNF141 ZNF142 ZNF157 ZNF169 ZNF174 ZNF177 ZNF185 ZNF202 ZNF212 ZNF232 ZNF233 ZNF239 ZNF248 ZNF250 ZNF251 ZNF256 ZNF267 ZNF273 ZNF277 ZNF280A ZNF280B ZNF286A ZNF287 ZNF3 ZNF30 ZNF300 ZNF324 ZNF324B ZNF329 ZNF335 ZNF337 ZNF34 ZNF343 ZNF346 ZNF362 ZNF382 ZNF385C ZNF395 ZNF397 ZNF398 ZNF404 ZNF418 ZNF425 ZNF428 ZNF439 ZNF445 ZNF470 ZNF473 ZNF479 ZNF48 ZNF483 ZNF490 ZNF491 ZNF492 ZNF496 ZNF497 ZNF500 ZNF510 ZNF512 ZNF512B ZNF517 ZNF519 ZNF529 ZNF530 ZNF534 ZNF541 ZNF547 ZNF549 ZNF554 ZNF557 ZNF559 ZNF566 ZNF568 ZNF572 ZNF574 ZNF577 ZNF578 ZNF584 ZNF589 ZNF594 ZNF597 ZNF599 ZNF606 ZNF607 ZNF608 ZNF610 ZNF618 ZNF620 ZNF623 ZNF625 ZNF646 ZNF66 ZNF660 ZNF662 ZNF665 ZNF682 ZNF691 ZNF696 ZNF70 ZNF709 ZNF71 ZNF711 ZNF713 ZNF716 ZNF718 ZNF726 ZNF732 ZNF74 ZNF740 ZNF76 ZNF764 ZNF768 ZNF77 ZNF773 ZNF775 ZNF785 ZNF789 ZNF79 ZNF793 ZNF8 ZNF821 ZNF839 ZNF84 ZNF853 ZNF860 ZNF875 ZSCAN1 ZSCAN10 ZSCAN16 ZSCAN18 ZSCAN2 ZSCAN20 ZSCAN21 ZSCAN22 ZSCAN26 ZSCAN5A ZSCAN9 ZSWIM3 ZSWIM5 ZXDC
Column: pnas.1915770117.sd04.xlsx-Dataset_S4-List_of_VIPER_output_P_value_0_05

Genes (24): APP BSG CD19 CD74 ERBB2 ERBB3 GPNMB ICAM1 IGF1R ITGA2 ITGA5 ITGAV ITGB1 ITGB5 ITGB6 KDR MUC1 NCAM1 NOTCH2 PDGFRA TACSTD2 TNF TNFRSF10B TPBG
Column: pnas.201915770.nxml--Phenotype
Caption: as frequently investigated since only 2 of them (NCAM1 and CD247) have therapeutic antibodies (**Table 1**)  A list of phenotype-associated CSP genes as potential therapeutic targetsSCCB up-regulated CSP genesNCAM1SCCB down-regulated CSP genesERBB2ERBB3APPITGB1ITGAVITGA5KDRPDGFRAICAM1ITGA2NOTCH2TACSTD2TPBGBSGCD74GPNMBITGB5ITGB6MUC1Similarly expressed CSP genes*IGF1RTNFTNFRSF10BCD19

Paper: PMC6955337
